Gene lists read by software from the paper's tables and supplementary files (Rummagene). Names were converted to human gene symbols, whatever the organism studied; row order is not kept.

Genes (8): ATM PALB2 STK11 BRCA2 PRSS1 CDKN2A BRCA1 TP53
Column: fgene-14-1167470.nxml--Common_pancreatic_cancer-related_gene
Caption: cancers (Capdevila et al., 2021). There are details about gene mutations in pancreatic cancer (**Table 1**)  Common pancreatic cancer-related gene variations and possible effective targeted drugs (some table contents based on the public data of COSMIC)% mutatedBRCA10.56 (Under expressed)BRCA2CDKN2APALB21.68 (Under expressed)ATMTP539.5 (Under expressed)STK1110.61 (Under expressed)PRSS1

Paper: PMC10156971
